Gene lists read by software from the paper's tables and supplementary files (Rummagene). Names were converted to human gene symbols, whatever the organism studied; row order is not kept.

Genes (11): ATP2B4 CAVIN2 CD36 FABP4 FFAR1 FFAR2 FFAR3 INMT PLPP3 TGFB3 YTHDF2
Column: ADVS-11-2306365-s003.pdf-2-Dock5

Paper: PMC10953540
